Paper: PMC11999922
Source: Rummagene, which extracts columns of genes from supplementary tables. Genes are given as human symbols even where the study used another organism, and not in the table's order.

Column: 12672_2025_2209_MOESM1_ESM.docx-0-Gene
Genes (9): ACY3 CD83 CXCL13 GAPDH KLHDC7B NR1H3 SMCO4 TRPM2 UPP1
